Paper: PMC11950021
Gene lists read by software from the paper's tables and supplementary files (Rummagene). Names were converted to human gene symbols, whatever the organism studied; row order is not kept.

Column: 428_2025_4039_MOESM1_ESM.docx-1-Name_of_marker
Genes (6): CD44, FOXP3, CD274, CD8A, CD24, CD4
